Paper: PMC11369614
Gene lists read by software from the paper's tables and supplementary files (Rummagene). Names were converted to human gene symbols, whatever the organism studied; row order is not kept.

Column: ccr-23-3980_supplementary_table_s2_suppst2.docx-0-General_Lung_Epithelial
Genes (9): CDH1, CLDN1, CLDN10, EPCAM, KRT18, KRT19, KRT7, KRT8, NKX2-1

Column: ccr-23-3980_supplementary_table_s2_suppst2.docx-0-AT1
Genes (7): AGER, CLIC5, EMP2, LMO7, MS4A15, RTKN2, SCEL

Column: ccr-23-3980_supplementary_table_s2_suppst2.docx-0-AT2
Genes (11): ABCA3, AGTR2, NAPSA, PGC, SFTA2, SFTPA1, SFTPA2, SFTPB, SFTPC, SFTPD, SLC34A2

Column: ccr-23-3980_supplementary_table_s2_suppst2.docx-0-Club_Cells
Genes (10): BPIFA1, BPIFB1, CYP2F1, LYPD2, SCGB1A1, SCGB3A1, SERPINB3, SLC6A14, SLPI, TMEM45A

Column: ccr-23-3980_supplementary_table_s2_suppst2.docx-0-Goblet_Cells
Genes (10): AGR2, BEST2, CREB3L1, CREB3L4, HEPACAM2, MUC5AC, MUC5B, SPDEF, ST6GALNAC1, TFF3

Column: ccr-23-3980_supplementary_table_s2_suppst2.docx-0-Ciliated_Cells
Genes (11): CCDC33, CCDC40, CCDC78, CFAP144, CFAP263, CIMAP3, CIMIP1, DYNLRB2, FOXJ1, SNTN, TPPP3

Column: ccr-23-3980_supplementary_table_s2_suppst2.docx-0-Basal_Cells
Genes (12): CLCA2, DSC3, DSG3, FGFBP1, KRT15, KRT5, KRT6A, LGALS7, PERP, PKP1, SERPINB5, TP63

Column: ccr-23-3980_supplementary_table_s2_suppst2.docx-0-Ionocytes
Genes (7): ASCL3, BSND, CFTR, FOXI1, LHFPL7, TMEM61, TMPRSS11E

Column: ccr-23-3980_supplementary_file_s1_suppsd1.xlsx-MU374_PT-GeneName
Genes (158): ABCA1, ABHD12B, ADAMTS13, ADAMTSL1, AKAP17A, AKNA, ANKRD18B, ANKS6, APC, ARID3C, ASMTL, ATM, ATP13A2, ATP13A5, BAG1, BTNL8, CACNA1B, CAD, CASZ1, CCDC183, CCIN, CDK11B, CFAP157, COL15A1, COL27A1, CRAT, CRB2, CYSRT1, DAPK1, DBH, DDX31, DHTKD1, DISC1, DLG5, DMRT1, DOCK8, DPEP1, EGFR, EPB41L4B, ESRRA, EXD3, FAM171B, FARSA, FCGBP, FGFR3, FKBP15, FKTN, FLT3, FPGS, FREM1, FRMPD2, FRRS1L, GBGT1, GLIS3, GOLGA1, GOLGA6L10, GOLGA8B, GPIHBP1, GYPA, HDHD3, HLA-DRB1, HLA-DRB5, HNF1A, IARS1, IFT172, IFT74, IL3RA, IL7R, INPP5B, ITGAD, JAG2, KCNJ12, KIF24, KIF27, KMT2C, KRAS, KRT15, KRTAP4-11, KRTAP4-4, KRTAP9-9, LAMC3, LCNL1, LILRB1, LURAP1L, MAMDC2, MAMDC4, MAN1B1, MEN1, MUC16, MYORG, NBEA, NLRP5, NR5A1, NRP2, OBP2A, OBSCN, OR1B1, OR1I1, OR1L6, OR2S2, OR3A1, ORM1, PABPC5, PARP1, PARP4, PAX5, PCNX3, PCSK5, PDZRN4, PIK3R1, PLGRKT, PLPP7, PNPLA7, PPP1R26, PPP2R3B, PRRC2B, PRSS3, PRUNE2, PSMB7, PTGR1, PTPN3, RAP1GAP, RGS3, RNF43, SARDH, SAXO1, SCAI, SCARB2, SCN4A, SETD2, SETX, SHOC1, SOHLH1, SPATA31F1, SPATA31G1, SPMIP6, SVEP1, TAF1L, TBC1D13, TIRAP, TMEM245, TNC, TONSL, TP53, TRMO, TRPM3, TSTD2, TTLL11, TUSC1, UBE2Q2, USP20, WDR38, WNK2, ZBTB5, ZDHHC12, ZNF169, ZNF462, ZNF630

Column: ccr-23-3980_supplementary_file_s1_suppsd1.xlsx-MU374_PDO-GeneName
Genes (155): ABCA1, ABHD12B, ADAMTS13, ADAMTSL1, AKAP17A, AKNA, ANKRD18B, ANKS6, APC, ARID3C, ASMTL, ATM, ATP13A2, ATP13A5, BAG1, BTNL8, CACNA1B, CAD, CASZ1, CCDC183, CCIN, CDK11B, CFAP157, COL15A1, COL27A1, CRAT, CRB2, CYSRT1, DAPK1, DBH, DDX31, DHTKD1, DISC1, DLG5, DMRT1, DOCK8, DPEP1, EGFR, EPB41L4B, ESRRA, EXD3, FAM171B, FARSA, FCGBP, FGFR3, FKBP15, FKTN, FLT3, FPGS, FREM1, FRMPD2, FRRS1L, GBGT1, GLIS3, GOLGA1, GOLGA6L10, GPIHBP1, GYPA, HDHD3, HLA-DQB1, HLA-DRB1, HLA-DRB5, HNF1A, IARS1, IFT172, IFT74, IL3RA, IL7R, INPP5B, ITGAD, JAG2, KCNJ12, KIF24, KIF27, KMT2C, KRT15, KRTAP4-4, KRTAP9-9, LAMC3, LCNL1, LILRB1, LURAP1L, MAMDC2, MAMDC4, MAN1B1, MEN1, MYORG, NBEA, NBPF11, NLRP5, NR5A1, NRP2, OBP2A, OBSCN, OR1B1, OR1I1, OR1L6, OR2S2, OR3A1, ORM1, PABPC5, PARP1, PARP4, PAX5, PCNX3, PCSK5, PDZRN4, PIK3R1, PLGRKT, PLPP7, PNPLA7, PPP1R26, PPP2R3B, PRRC2B, PRUNE2, PSMB7, PTGR1, PTPN3, RAP1GAP, RGS3, RNF43, SARDH, SAXO1, SCAI, SCARB2, SCN4A, SETD2, SETX, SHOC1, SOHLH1, SPATA31F1, SPATA31G1, SPMIP6, SVEP1, TAF1L, TBC1D13, TIRAP, TMEM245, TNC, TONSL, TP53, TRMO, TRPM3, TSTD2, TTLL11, TUSC1, UBE2Q2, USP20, WDR38, WNK2, ZBTB5, ZDHHC12, ZNF169, ZNF462, ZNF630

Column: ccr-23-3980_supplementary_file_s1_suppsd1.xlsx-MU377_PT-GeneName
Genes (180): ABCA1, ABHD12B, ACE, ADAMTSL1, ADGRL3, AKAP17A, ALDH1B1, ANKRD18B, ANKS6, APC, AQP7, ARID3C, ASMTL, ATM, BAG1, BCKDHA, BMP3, BRCA1, BRCA2, BTNL2, CACNA1B, CCDC183, CD320, CFAP157, CFAP77, CMPK1, CNGB1, COL15A1, COL27A1, CPNE1, CRAT, CRB2, CYSRT1, DAPK1, DCDC1, DDX31, DHRS12, DMAC1, DMRT2, DOCK8, ECM2, EFHB, EGFL7, EGFR, ELP1, ENDOG, ESRRA, FAM120AOS, FCGBP, FGFBP3, FKTN, FLT3, FNBP1, FOXD4, FPGS, FREM1, FRRS1L, FRY, GBGT1, GLIS3, GOLGA1, GPSM1, GPX5, GRIN3A, GYPA, HDHD3, HLA-DQB1, IFNA16, IFNA4, IFT172, IL7R, KCNJ12, KDR, KIF24, KIF27, KMT2C, LAMC3, LCN15, LILRB1, LURAP1L, MAMDC2, MAMDC4, MAN1B1, MEN1, MLH1, MMP15, MTAP, MUC17, MUC4, MUSK, MYORG, NBPF11, NIBAN3, NOTCH2, NR4A3, OBP2A, OR13C2, OR13C5, OR1B1, OR1L6, OR2S2, OSCAR, PABPC3, PALM2AKAP2, PAX5, PCDHGB7, PCSK5, PDLIM4, PDZRN4, PHF20, PHYHD1, PIK3R1, PKHD1, PLIN2, PLPP7, PPP1R26, PPP2R3B, PRKACG, PRNP, PRRC2B, PRSS3, PRSS58, PRUNE2, PSMB7, PTCH1, PTGR1, PTPN3, RGS3, RIGI, RNF224, RNF43, SAPCD2, SARDH, SAXO1, SCAI, SEC16A, SETD2, SETX, SHOC1, SOCS1, SOHLH1, SPATA31E1, SPATA31F1, SPATA31G1, SPMIP6, SPOUT1, SVEP1, SYNE1, TBC1D13, TESK1, TET2, TEX10, THEMIS, TJP2, TMEM198, TMEM245, TNC, TNS1, TRIM31, TRMO, TRPM3, TSTD2, TTLL11, TUSC1, UAP1L1, UBAP2, USP6, VAV3, VHL, VWF, WASF3, WDR38, WHRN, WNK2, ZBTB5, ZDHHC12, ZNF169, ZNF366, ZNF462, ZNF653

Column: ccr-23-3980_supplementary_file_s1_suppsd1.xlsx-MU377_PDO-GeneName
Genes (183): ABCA1, ABHD12B, ACE, ADAMTSL1, ADGRL3, AKAP17A, ALDH1B1, ANKRD18B, ANKS6, APC, AQP7, ARID3C, ASMTL, ATM, BAG1, BCKDHA, BMP3, BRCA1, BRCA2, BTNL2, CACNA1B, CCDC183, CD320, CFAP157, CFAP77, CMPK1, CNGB1, COL15A1, COL27A1, CPNE1, CRAT, CRB2, CYSRT1, DAPK1, DCDC1, DDX31, DHRS12, DMAC1, DMRT2, DOCK8, DPP7, ECM2, EFHB, EGFL7, EGFR, ELP1, ENDOG, ESRRA, FAM120AOS, FCGBP, FGFBP3, FKTN, FLT3, FNBP1, FOXD4, FPGS, FREM1, FRRS1L, FRY, GBGT1, GLIS3, GOLGA1, GOLGA8B, GPSM1, GPX5, GRIN3A, GYPA, HDHD3, HLA-DQB1, HLA-DRB1, IFNA16, IFNA4, IFT172, IL7R, KCNJ12, KDR, KIF24, KIF27, KMT2C, LAMC3, LCN15, LILRB1, LURAP1L, MAMDC2, MAMDC4, MAN1B1, MEN1, MLH1, MMP15, MTAP, MUC17, MUC20, MUC4, MUSK, MYORG, NBPF11, NIBAN3, NOTCH2, NR4A3, OBP2A, OR13C2, OR13C5, OR1B1, OR1L6, OR2S2, OSCAR, PALM2AKAP2, PARP4, PAX5, PCDHGB7, PCSK5, PDLIM4, PDZRN4, PHF20, PHYHD1, PIK3R1, PKHD1, PLIN2, PLPP7, PPP1R26, PPP2R3B, PRKACG, PRNP, PRRC2B, PRSS58, PRUNE2, PSMB7, PTCH1, PTGR1, PTPN3, RGS3, RIGI, RNF224, RNF43, SAPCD2, SARDH, SAXO1, SCAI, SEC16A, SETD2, SETX, SHOC1, SOCS1, SOHLH1, SPATA31E1, SPATA31F1, SPATA31G1, SPMIP6, SPOUT1, SVEP1, SYNE1, TBC1D13, TESK1, TET2, TEX10, THEMIS, TJP2, TMEM198, TMEM245, TNC, TNS1, TRIM31, TRMO, TRPM3, TSTD2, TTLL11, TUSC1, UAP1L1, UBAP2, USP6, VAV3, VHL, VWF, WASF3, WDR38, WHRN, WNK2, ZBTB5, ZDHHC12, ZNF169, ZNF366, ZNF462, ZNF653

Column: ccr-23-3980_supplementary_file_s1_suppsd1.xlsx-MU378_PT-GeneName
Genes (153): ABCA1, ABHD12B, ADAMTS13, ADAMTSL1, AEBP1, AKAP17A, AKNA, ANKRD18B, ANKRD24, ANKS6, APC, ASMTL, ATP13A5, BAG1, BRCA1, C9orf50, CACNA1B, CAMSAP3, CCDC183, CCSER1, CDK13, CEMIP2, CFAP157, COL27A1, COL6A1, CRAT, CRB2, CUBN, CYSRT1, DAPK1, DDX31, DMAC1, DNLZ, DOCK8, DPP7, DUOX1, ECM2, ELP1, ENDOG, EPPK1, ESRRA, EXD3, EXOSC3, FCGBP, FCN1, FGFR3, FGL1, FLG2, FLT3, FNBP1, FOXD4, FPGS, FREM1, FRMPD1, FRRS1L, GLIS3, HAS1, HDHD3, HLA-B, HLA-DRB1, HNF1A, HYI, IFNA16, IFNA4, IGLL5, IL9R, ITGA2B, KCNA5, KCNJ12, KMT2B, KMT2C, LAMC3, LCN10, LCN15, LILRA1, LRRC26, LURAP1L, MAMDC2, MAMDC4, MAN1B1, MEN1, MLH1, MRC1, MTAP, MUC16, MUC20, MYO5C, MYORG, NBPF11, NDST4, NOTCH2, NR4A3, OBP2A, OR1B1, OR1J1, OR1L6, OR1N1, OR1N2, ORM1, OTC, P2RY8, PARP4, PAX5, PCM1, PCSK5, PDZRN4, PLPP7, PPIC, PPP1R26, PPP2R3B, PRRC2B, PRSS3, PTCH1, PTGR1, PTPRD, PTPRQ, RAD23B, RGS3, RNF183, RNF224, SAXO1, SEMA4D, SETD2, SETX, SHOC1, SLC12A1, SLC12A5, SOHLH1, SPATA31E1, SPATA31F1, SPATA31G1, SPOUT1, SURF6, SVEP1, SYNE1, TESK1, TET2, TMEM245, TNC, TP53, TRMO, TRPC6, TRPM3, TSTD2, TTLL11, TUSC1, UBAP2, UBQLN4, UNC13D, WHRN, WNK2, ZDHHC12, ZNF169

Column: ccr-23-3980_supplementary_file_s1_suppsd1.xlsx-MU378_PDO-GeneName
Genes (152): ABCA1, ABHD12B, ADAMTS13, ADAMTSL1, AEBP1, AKAP17A, AKNA, ANKRD18B, ANKRD24, ANKS6, APC, ASMTL, ATP13A5, BAG1, BRCA1, C9orf50, CACNA1B, CAMSAP3, CCDC183, CCSER1, CDK13, CEMIP2, CFAP157, COL27A1, COL6A1, CRAT, CRB2, CUBN, CYSRT1, DAPK1, DDX31, DMAC1, DNLZ, DOCK8, DPP7, DUOX1, ECM2, ELP1, ENDOG, EPPK1, ESRRA, EXD3, EXOSC3, FCGBP, FCN1, FGFR3, FGL1, FLG2, FLT3, FNBP1, FOXD4, FPGS, FREM1, FRMPD1, FRRS1L, GLIS3, HAS1, HDHD3, HLA-DRB1, HLA-DRB5, HNF1A, HYI, IFNA16, IFNA4, IGLL5, IL9R, ITGA2B, KCNA5, KCNJ12, KMT2B, KMT2C, LAMC3, LCN10, LCN15, LILRA1, LILRB1, LRRC26, LURAP1L, MAMDC2, MAMDC4, MAN1B1, MEN1, MLH1, MRC1, MTAP, MUC20, MYO5C, MYORG, NBPF11, NDST4, NOTCH2, NR4A3, OBP2A, OR1B1, OR1J1, OR1L6, OR1N1, OR1N2, ORM1, OTC, P2RY8, PAX5, PCM1, PCSK5, PDZRN4, PLPP7, PPIC, PPP1R26, PPP2R3B, PRRC2B, PRSS3, PTCH1, PTGR1, PTPRD, PTPRQ, RAD23B, RGS3, RNF183, RNF224, SAXO1, SEMA4D, SETD2, SETX, SHOC1, SLC12A1, SLC12A5, SOHLH1, SPATA31E1, SPATA31F1, SPATA31G1, SPOUT1, SURF6, SVEP1, SYNE1, TESK1, TET2, TMEM245, TNC, TP53, TRMO, TRPC6, TRPM3, TSTD2, TTLL11, TUSC1, UBAP2, UBQLN4, UNC13D, WHRN, WNK2, ZDHHC12, ZNF169

Column: ccr-23-3980_supplementary_file_s1_suppsd1.xlsx-MU383_PT-GeneName
Genes (149): ABCA1, ADAMTS13, AFF2, AKAP17A, AKNA, ANKRD18B, ANKS6, AOAH, APC, ARAP2, ARID3C, ASMTL, ATM, ATP13A2, ATP13A5, BAG1, BRCA1, CACNA1B, CCDC183, CDH13, CEMIP2, CFAP77, CHTF18, COL15A1, CRAT, CRB2, CUX1, CYSRT1, DAPK1, DDX31, DMAC1, DOCK8, DPP7, ENDOG, ENTPD3, EPB41L4B, ESRRA, EXD3, FAM120AOS, FCGBP, FGFR3, FKBP15, FKTN, FNBP1, FOXD4, FPGS, FREM1, FRRS1L, GABBR2, GATA2, GBGT1, GLIS3, GOLGA6L10, GPSM1, GYPA, HLA-DRB1, HNF1A, IDNK, IGDCC4, IKZF3, IL7R, ITIH4, KCNJ12, KIAA0513, KLC4, KMT2C, LAMC3, LCN12, LURAP1L, MAMDC2, MAMDC4, MAN1B1, MAPK6, MASTL, MEN1, MLH1, MRC1, MTFMT, MUC17, MUSK, MYORG, NLRP4, NR4A3, OBP2A, OR13C2, OR13C5, OR1B1, OR1L4, OR1L6, OR1N1, ORM1, PAX5, PDZRN4, PGR, PHYHD1, PIK3R1, PITPNM3, PLPP7, PPP1R26, PRNP, PRRC2B, PRUNE2, PTCH1, PTGR1, PTPN3, PTPRD, RGS3, RIGI, RNF224, RNF43, SAXO1, SEC16A, SETD2, SETX, SH3TC1, SHOC1, SIGLEC10, SLC22A13, SLC25A5, SLC25A6, SOHLH1, SPATA31E1, SPATA31F1, SPATA31G1, SPOUT1, STARD9, SURF6, SVEP1, SYNE1, TAF1L, TBC1D13, TBC1D2, TESK1, TNC, TP53, TRAF1, TRMO, TRPM3, TSTD2, TUSC1, UBAP2, UBQLN4, USP13, VAV3, WNK2, ZBTB5, ZDHHC12, ZNF169, ZNF462

Column: ccr-23-3980_supplementary_file_s1_suppsd1.xlsx-MU383_PDO-GeneName
Genes (153): ABCA1, ADAMTS13, AFF2, AKAP17A, AKNA, ANKRD18B, ANKS6, AOAH, APC, ARAP2, ARID3C, ASMTL, ATM, ATP13A2, ATP13A5, BAG1, BRCA1, CACNA1B, CCDC183, CDH13, CEMIP2, CFAP77, CHTF18, COL15A1, CRAT, CRB2, CUX1, CYSRT1, DAPK1, DDX31, DMAC1, DOCK8, DPP7, ENDOG, ENTPD3, EPB41L4B, ESRRA, EXD3, FAM120AOS, FCGBP, FGFR3, FKBP15, FKTN, FNBP1, FOXD4, FPGS, FREM1, FRRS1L, GABBR2, GATA2, GBGT1, GLIS3, GOLGA6L10, GPSM1, GYPA, HLA-DRB1, HNF1A, IDNK, IGDCC4, IKZF3, IL7R, ITIH4, KCNJ12, KIAA0513, KLC4, KMT2C, LAMC3, LCN12, LCN15, LILRB1, LURAP1L, MAMDC2, MAMDC4, MAN1B1, MAPK6, MASTL, MEN1, MLH1, MRC1, MTFMT, MUC17, MUSK, MYORG, NLRP4, NR4A3, OBP2A, OR13C2, OR13C5, OR1B1, OR1L4, OR1L6, OR1N1, ORM1, PARP4, PAX5, PDZRN4, PGR, PHYHD1, PIK3R1, PITPNM3, PLPP7, PPP1R26, PRNP, PRRC2B, PRUNE2, PTCH1, PTGR1, PTPN3, PTPRD, RFPL3, RGS3, RIGI, RNF224, RNF43, SAXO1, SEC16A, SETD2, SETX, SH3TC1, SHOC1, SIGLEC10, SLC22A13, SLC25A5, SLC25A6, SOHLH1, SPATA31E1, SPATA31F1, SPATA31G1, SPOUT1, STARD9, SURF6, SVEP1, SYNE1, TAF1L, TBC1D13, TBC1D2, TESK1, TNC, TP53, TRAF1, TRMO, TRPM3, TSTD2, TUSC1, UBAP2, UBQLN4, USP13, VAV3, WNK2, ZBTB5, ZDHHC12, ZNF169, ZNF462

Column: ccr-23-3980_supplementary_file_s1_suppsd1.xlsx-MU387_PT-GeneName
Genes (165): ABCA1, ABCB8, ABHD12B, ACTN3, ADAMTS13, AKAP17A, AKNA, ALAD, ANKRD18B, ANKS6, APC, ARHGEF39, ARID3C, ATM, ATP13A5, ATP4A, BAG1, BRCA1, BRCA2, C9orf43, C9orf50, CACNA1B, CCDC183, CD69, CFAP157, CNGB1, COL27A1, COL4A5, CPVL, CRAT, CRB2, CYP7B1, CYSRT1, DDX11, DDX31, DHRS7C, DHRSX, DMRT1, DOCK8, ECM2, EGFL7, ELP1, ENDOG, EPB41L3, ESRRA, EXD3, FAM120AOS, FCGBP, FNBP1, FOXD4, FPGS, FREM1, FRMPD1, FRMPD2, FRRS1L, FYCO1, GATA2, GLIS3, GOLGA1, GPSM1, GYPA, HDHD3, HLA-DRB1, IFNA17, IFNA4, IGLL5, IL7R, KANK3, KATNIP, KCNJ12, KMT2C, KRTAP10-2, LAMC3, LCN15, LRRK2, LURAP1L, MAMDC2, MAMDC4, MAN1B1, MEN1, MMP15, MS4A5, MTAP, MUC16, MUC20, MYORG, MYOZ3, NENF, NLRP5, NOTCH2, OBSCN, OR13C5, OR1B1, OR1L6, OR1N1, OR2S2, ORM1, P2RY8, PALM2AKAP2, PAX5, PCSK5, PDLIM4, PHYHD1, PNPLA2, PPP1R26, PRKACG, PRNP, PRRC2B, PRUNE2, PSMB7, PTCH1, PTGR1, PTPRD, RET, REXO4, RGS3, RNF183, RNF224, RNF43, SAMD15, SAPCD2, SARDH, SAXO1, SCAI, SCAND3, SEC16A, SEMA4D, SETD2, SETX, SHOC1, SLC39A5, SLCO1A2, SNTG2, SOHLH1, SPATA31E1, SPATA31F1, SPATA31G1, SPOUT1, SPTBN4, STKLD1, STPG2, SURF6, SVEP1, SYNE1, TBC1D13, TESK1, TET2, TNC, TP53, TRMO, TRPM3, TSGA10, TSTD2, TUSC1, UAP1L1, UBAP2, UTP25, WDR31, WDR38, WHRN, WNK2, XPO5, ZDHHC12, ZNF462, ZNF691

Column: ccr-23-3980_supplementary_file_s1_suppsd1.xlsx-MU387_PDO-GeneName
Genes (167): ABCA1, ABCB8, ABHD12B, ACTN3, ADAMTS13, AKAP17A, AKNA, ALAD, ANKRD18B, ANKS6, APC, ARHGEF39, ARID3C, ATM, ATP13A5, ATP4A, BAG1, BRCA1, BRCA2, C9orf43, C9orf50, CACNA1B, CCDC183, CD69, CFAP157, CNGB1, COL27A1, COL4A5, CPVL, CRAT, CRB2, CYP7B1, CYSRT1, DDX11, DDX31, DHRS7C, DHRSX, DMRT1, DOCK8, DPP7, ECM2, EGFL7, ELP1, ENDOG, EPB41L3, ESRRA, EXD3, FAM120AOS, FCGBP, FNBP1, FOXD4, FPGS, FREM1, FRMPD1, FRMPD2, FRRS1L, FYCO1, GATA2, GLIS3, GOLGA1, GPSM1, GYPA, HDHD3, HLA-DQB1, HLA-DRB1, IFNA17, IFNA4, IGLL5, IL7R, KANK3, KATNIP, KCNJ12, KMT2C, KRTAP10-2, KRTAP4-11, LAMC3, LCN15, LRRK2, LURAP1L, MAMDC2, MAMDC4, MAN1B1, MEN1, MMP15, MS4A5, MTAP, MYORG, MYOZ3, NENF, NLRP5, NOTCH2, OBSCN, OR13C5, OR1B1, OR1L6, OR1N1, OR2S2, ORM1, P2RY8, PALM2AKAP2, PARP4, PAX5, PCSK5, PDLIM4, PHYHD1, PNPLA2, PPP1R26, PRKACG, PRNP, PRRC2B, PRUNE2, PSMB7, PTCH1, PTGR1, PTPRD, RET, REXO4, RGS3, RNF183, RNF224, RNF43, SAMD15, SAPCD2, SARDH, SAXO1, SCAI, SCAND3, SEC16A, SEMA4D, SETD2, SETX, SHOC1, SLC39A5, SLCO1A2, SNTG2, SOHLH1, SPATA31E1, SPATA31F1, SPATA31G1, SPOUT1, SPTBN4, STKLD1, STPG2, SURF6, SVEP1, SYNE1, TBC1D13, TESK1, TET2, TNC, TP53, TRMO, TRPM3, TSGA10, TSTD2, TUSC1, UAP1L1, UBAP2, UTP25, WDR31, WDR38, WHRN, WNK2, XPO5, ZDHHC12, ZNF462, ZNF691

Column: ccr-23-3980_supplementary_file_s1_suppsd1.xlsx-MU388_PT-GeneName
Genes (150): ABCA1, ABHD12B, ACOT2, ADAMTS13, ADAMTSL1, AFF2, AK9, AKAP17A, AKNA, ALK, ANKRD18B, ANKS6, APC, ARHGEF39, ARID3C, ASMTL, ATP13A5, BAG1, BRCA1, BRCA2, C9orf50, CACNA1B, CCDC18, CCDC183, CCIN, CELSR2, CEMIP2, CES1, CFAP157, CRAT, CRB2, CYP4A22, CYSRT1, DAPK1, DDX31, DMAC1, DNHD1, DOCK8, ECEL1, ECM2, EGFL7, EGFR, EPB41L4B, ESRRA, EXD3, FCGBP, FLT3, FOXD4, FPGS, FREM1, FRRS1L, GABBR2, GATA2, GLIS3, GOLGA6L10, GPSM1, HDHD3, HRCT1, IDNK, IL15RA, KCNJ12, KDR, KIF24, KMT2C, KRT6B, LAMC3, LCN15, LCNL1, LRPAP1, LRRD1, LURAP1L, MAMDC2, MAMDC4, MAN1B1, MAP2, MEAK7, MEN1, MLH1, MMP15, MTAP, MUC5B, MYORG, NBPF11, NR4A3, OR11H6, OR13C5, OR1B1, OR1L6, OR1N1, OTOG, PABPC3, PARP4, PAX5, PCLO, PCSK5, PDZRN4, PHYHD1, PPP1R26, PRRC2B, PRUNE2, PSMB7, PTGR1, RAD23B, RBMS3, RGS3, RNF224, RNF43, SARDH, SAXO1, SEMA4D, SETD2, SETX, SHOC1, SI, SIX2, SLC1A4, SNTG2, SOHLH1, SPATA31E1, SPATA31F1, SPATA31G1, SPATA31H1, SPMIP6, SPOUT1, STK32C, SURF6, SVEP1, SYNE1, TARBP1, TBC1D13, TBC1D2, TCN1, TESK1, TJP2, TMEM245, TNC, TP53, TRMO, TRPM3, TSTD2, TTLL11, TUSC1, UBAP2, WHRN, XPO5, YEATS2, ZDHHC12, ZNF419, ZNF423, ZNF462

Column: ccr-23-3980_supplementary_file_s1_suppsd1.xlsx-MU388_PDO-GeneName
Genes (154): ABCA1, ABHD12B, ACOT2, ADAMTS13, ADAMTSL1, AFF2, AK9, AKAP17A, AKNA, ALK, ANKRD18B, ANKS6, APC, ARHGEF39, ARID3C, ASMTL, ATP13A5, BAG1, BRCA1, BRCA2, C9orf50, CACNA1B, CCDC18, CCDC183, CCIN, CELSR2, CEMIP2, CFAP157, CLEC18C, CRAT, CRB2, CYP4A22, CYSRT1, DAPK1, DDX31, DMAC1, DNHD1, DOCK8, ECEL1, ECM2, EGFL7, EGFR, ENDOG, EPB41L4B, ESRRA, EXD3, FCGBP, FLT3, FOXD4, FPGS, FREM1, FRRS1L, GABBR2, GATA2, GLIS3, GPSM1, HDHD3, HLA-DRB1, HRCT1, IDNK, IL15RA, KCNJ12, KDR, KIF24, KMT2C, KRT6B, LAMC3, LCN15, LCNL1, LRPAP1, LRRD1, LURAP1L, MAMDC2, MAMDC4, MAN1B1, MAP2, MEAK7, MEN1, MLH1, MMP15, MTAP, MUC16, MUC5B, MYORG, NBPF11, NR4A3, OR11H6, OR13C5, OR1B1, OR1L6, OR1N1, OTOG, PABPC3, PARP4, PAX5, PCLO, PCSK5, PDZRN4, PHYHD1, PPP1R26, PRRC2B, PRSS3, PRUNE2, PSMB7, PTGR1, RAD23B, RBMS3, RGS3, RNF224, RNF43, SARDH, SAXO1, SEMA4D, SETD2, SETX, SHOC1, SI, SIX2, SLC1A4, SNTG2, SOHLH1, SPATA31E1, SPATA31F1, SPATA31G1, SPATA31H1, SPMIP6, SPOUT1, STK32C, SURF6, SVEP1, SYNE1, TARBP1, TBC1D13, TBC1D2, TCN1, TESK1, TJP2, TMEM245, TNC, TP53, TRMO, TRPM3, TSTD2, TTLL11, TUSC1, UBAP2, WHRN, XPO5, YEATS2, ZDHHC12, ZNF419, ZNF423, ZNF462, ZNF813

Column: ccr-23-3980_supplementary_file_s2_suppsd2.xlsx-MU374_PT-GeneName
Genes (49): ACOT4, C14orf180, CDCP2, CHST15, CNOT1, COL18A1, CPNE1, CTU2, EFCAB13, GOLGA6L2, GPRC6A, HLA-DQA1, HLA-DRB1, HLA-DRB5, HRNR, IL32, KMT2C, KRABD5, KRT24, KRTAP19-6, LGALS9B, LILRB4, MAML3, MS4A14, NUDT11, OR11G2, OR2T35, OR5K4, OR6C76, OR7G3, P2RX5, PGPEP1L, PKD1L2, PNLIPRP3, SCRN3, SETBP1, SLC9B1, SON, SRA1, SULT1C3, TCEAL6, TDG, TGIF1, ZAN, ZFYVE19, ZNF283, ZNF527, ZNF717, ZNF778

Column: ccr-23-3980_supplementary_file_s2_suppsd2.xlsx-MU374_PDO-GeneName
Genes (50): ACOT4, C14orf180, CDCP2, CHST15, CNOT1, COL18A1, CPNE1, CTU2, EFCAB13, GOLGA6L2, GPRC6A, HLA-A, HLA-DRB1, HRNR, IL32, KMT2C, KRABD5, KRT24, KRTAP19-6, LGALS9B, LILRB4, MAML3, MS4A14, NUDT11, OR11G2, OR2T35, OR5K4, OR6C76, OR7G3, P2RX5, PABPC3, PGPEP1L, PKD1L2, PNLIPRP3, RBM5, SCRN3, SETBP1, SLC9B1, SON, SRA1, SULT1C3, TCEAL6, TDG, TGIF1, ZAN, ZFYVE19, ZNF283, ZNF527, ZNF717, ZNF778

Column: ccr-23-3980_supplementary_file_s2_suppsd2.xlsx-MU377_PT-GeneName
Genes (49): CDCP2, CHIT1, CLDN16, CNOT1, COL18A1, CTU2, DDIT4L, DEFB126, EFCAB13, ERI1, FAM90A1, HLA-B, HLA-DRB1, HRNR, IL32, KIR2DS4, KMT2C, KRABD5, KRT24, KRTAP19-6, LGALS9B, LRRIQ1, MS4A14, MUC20, MUC4, NUDT11, OR11G2, OR2T35, OR4L1, OR5K4, OR6C76, P2RX5, PABPC3, PGPEP1L, PKD1L2, PRKRA, PSORS1C1, RAI1, RBMX, SCRN3, SETBP1, SLC22A14, SLC9B1, SON, SRA1, SULT1C3, TCEAL6, TGIF1, ZAN

Column: ccr-23-3980_supplementary_file_s2_suppsd2.xlsx-MU377_PDO-GeneName
Genes (51): CDCP2, CHIT1, CHST15, CLDN16, CNOT1, COL18A1, CTU2, DDIT4L, DEFB126, EFCAB13, ERI1, FAM90A1, FGFRL1, HLA-B, HLA-DRB1, HRNR, IL32, KIR2DS4, KMT2C, KRABD5, KRT24, KRTAP19-6, LGALS9B, LRRIQ1, MS4A14, MUC20, MUC4, NUDT11, OR11G2, OR2T35, OR4L1, OR5K4, OR6C76, P2RX5, PDPK1, PGPEP1L, PKD1L2, PRKRA, PSORS1C1, RAI1, RBMX, SCRN3, SETBP1, SLC22A14, SLC9B1, SON, SRA1, SULT1C3, TCEAL6, TGIF1, ZAN

Column: ccr-23-3980_supplementary_file_s2_suppsd2.xlsx-MU378_PT-GeneName
Genes (60): AQP12B, BTNL2, C14orf180, CDCP2, CELA1, CHIT1, CLDN16, CNOT1, COL18A1, CTU2, DEFB126, EFCAB13, ERI1, GLT6D1, GPRIN1, HLA-A, HLA-DQA1, HLA-DRB5, HRNR, IL32, KISS1, KMT2C, KRABD5, KRT24, KRTAP19-6, LLPH, MS4A14, MUC20, NUDT11, OR11G2, OR1J2, OR2T12, OR2T2, OR2T35, OR2W3, OR5H15, OR5K4, OR6C76, OR7G3, P2RX5, PABPC3, PGPEP1L, PKD1L2, RAI1, RBM5, RETNLB, SETBP1, SKA3, SLC22A1, SLC9B1, SON, SRA1, SULT1C3, TCEAL6, TDG, TGIF1, ZNF283, ZNF626, ZNF778, ZRANB1

Column: ccr-23-3980_supplementary_file_s2_suppsd2.xlsx-MU378_PDO-GeneName
Genes (62): AQP12B, BTNL2, C14orf180, CDCP2, CELA1, CHIT1, CHST15, CLDN16, CNOT1, COL18A1, CTU2, DEFB126, EFCAB13, ERI1, FGFRL1, GLT6D1, GOLGA6L2, GPRIN1, HLA-A, HLA-DRB5, HRNR, IL32, KISS1, KMT2C, KRABD5, KRT24, KRTAP19-6, LLPH, MS4A14, MUC20, NUDT11, OR11G2, OR1J2, OR2T12, OR2T2, OR2T35, OR2W3, OR5H15, OR5K4, OR6C76, OR7G3, P2RX5, PABPC3, PGPEP1L, PKD1L2, RAI1, RBM5, RETNLB, SETBP1, SKA3, SLC22A1, SLC9B1, SON, SRA1, SULT1C3, TCEAL6, TDG, TGIF1, ZAN, ZNF283, ZNF778, ZRANB1

Column: ccr-23-3980_supplementary_file_s2_suppsd2.xlsx-MU383_PT-GeneName
Genes (49): ACOT4, AGAP6, CASP8AP2, CDCP2, CELA1, CHST15, COL18A1, CTU2, DEFB126, EFCAB13, ERI1, GLT6D1, GOLGA6L2, HLA-A, HRNR, IL32, KMT2C, KRABD5, KRT24, KRTAP19-6, KRTAP29-1, MS4A14, MUC20, NUDT11, OR11G2, OR4L1, OR5K4, OR7G3, P2RX5, PGPEP1L, PKD1L2, PTPRQ, RAI1, SCRN3, SETBP1, SLC22A1, SLC9B1, SON, SRA1, SULT1C3, TCEAL6, TDG, ZAN, ZFYVE19, ZNF233, ZNF283, ZNF474, ZNF717, ZNF778

Column: ccr-23-3980_supplementary_file_s2_suppsd2.xlsx-MU383_PDO-GeneName
Genes (50): ACOT4, AGAP6, CASP8AP2, CDCP2, CELA1, CHST15, COL18A1, CTU2, DEFB126, EFCAB13, ERI1, GLT6D1, GOLGA6L2, HLA-A, HRNR, IL32, KMT2C, KRABD5, KRT24, KRTAP19-6, KRTAP29-1, MS4A14, MUC20, NUDT11, OR11G2, OR4L1, OR5K4, OR7G3, P2RX5, PGPEP1L, PKD1L2, PTPRQ, RAI1, RBM5, SCRN3, SETBP1, SLC22A1, SLC9B1, SON, SRA1, SULT1C3, TCEAL6, TDG, ZAN, ZFYVE19, ZNF233, ZNF283, ZNF474, ZNF717, ZNF778

Column: ccr-23-3980_supplementary_file_s2_suppsd2.xlsx-MU387_PT-GeneName; ccr-23-3980_supplementary_file_s2_suppsd2.xlsx-MU387_PDO-GeneName
Genes (58): ACOT4, C14orf180, CDCP2, CHST15, CNOT1, COL18A1, CTU2, DEFB126, EFCAB13, EMC10, GOLGA6L2, GPRIN1, HLA-A, HLA-DRB1, HRNR, IL32, KIR2DS4, KMT2C, KRABD5, KRT24, KRTAP19-6, LRRIQ1, MICA, MS4A14, MUC20, MYO15B, NUDT11, OR11G2, OR2T12, OR2T2, OR2T35, OR5K4, OR7G3, P2RX5, PGPEP1L, PKD1L2, PRKRA, RBM5, RBMX, RETNLB, RIMBP3, SETBP1, SLC22A1, SLC9B1, SON, SRA1, SULT1C3, TCEAL6, TDG, TGIF1, TPSD1, ZAN, ZFYVE19, ZNF283, ZNF527, ZNF717, ZNF778, ZRANB1

Column: ccr-23-3980_supplementary_file_s2_suppsd2.xlsx-MU388_PT-GeneName
Genes (54): A2ML1, C14orf180, CDCP2, CHST15, CLDN16, COL18A1, CPNE1, CTU2, DEFB126, EFCAB13, ERI1, GLT6D1, GOLGA6L2, HLA-A, HLA-DRB1, HRNR, IL32, KMT2C, KRABD5, KRT24, KRTAP19-6, LGALS9B, MS4A14, MUC20, NUDT11, OR11G2, OR2C1, OR2T35, OR2T8, OR2W3, OR5K4, OR6C76, OR7G3, PABPC3, PGPEP1L, PRKRA, PSORS1C1, RAI1, RBM5, RBMX, RIMBP3, SCRN3, SKA3, SLC41A3, SLC9B1, SON, TCEAL6, TCP11, TDG, TGIF1, ZAN, ZNF283, ZNF681, ZNF778

Column: ccr-23-3980_supplementary_file_s2_suppsd2.xlsx-MU388_PDO-GeneName
Genes (53): A2ML1, C14orf180, CDCP2, CHST15, CLDN16, COL18A1, CPNE1, CTU2, DEFB126, EFCAB13, ERI1, GLT6D1, GOLGA6L2, HLA-A, HLA-DRB1, HRNR, IL32, KMT2C, KRABD5, KRT24, KRTAP19-6, LGALS9B, MS4A14, MUC20, NUDT11, OR11G2, OR2C1, OR2T35, OR2T8, OR2W3, OR5K4, OR6C76, OR7G3, PABPC3, PGPEP1L, PRKRA, PSORS1C1, RAI1, RIMBP3, RNPC3, SCRN3, SKA3, SLC41A3, SLC9B1, SON, TCEAL6, TCP11, TDG, TGIF1, ZAN, ZNF283, ZNF681, ZNF778
